Gene lists read by software from the paper's tables and supplementary files (Rummagene). Names were converted to human gene symbols, whatever the organism studied; row order is not kept.

Genes (48): ACACA, ADAMTSL5, ADORA1, ASZ1, CCL5, CD81, CD9, CDT1, CEL, CTDSPL2, CYP46A1, FCER2, GNAS, GNG13, GOT1, H4C1, HLA-B, IL1RN, KCND1, LCAT, LINGO1, LRRC4, LST1, MBD1, MUC2, NHEJ1, NOTCH1, ORAI1, PDE4A, PDE6B, PEX10, PGRMC1, PIGA, PIK3R1, PRKAB1, PTGES3, PTGR1, RAB11FIP3, RALGAPA2, RIN1, SIX5, SMAD9, SMARCB1, TMEM163, TMEM190, TNFRSF4, TUT7, ZNF223
Column: srep02164.nxml--Symbol
Caption: compared to those from normal-weight asthmatics, obese non-asthmatics and healthy controls are summarized in **Table 2**  Top fifty promoter loci with differential methylation between obese asthmatics and normal weight asthmaticsLINGO1MUC2SIX5ADORA1PTGR1RIN1TMEM163ASZ1CTDSPL2IL1RNHLA-BKCND1FCER2TNFRSF4PEX10RAB11FIP3TMEM190PGRMC1ORAI1MBD1RALGAPA2LRRC4ZCCHC6CD9CD81SMAD9CCL5PDE4AACACAPRKAB1LCATPIK3R1NHEJ1PDE6BNOTCH1LST1GNASPTGES3PIGAHIST1H4ACELGNG13CDT1ADAMTSL5CYP46A1GOT1ZNF223SMARCB1

Paper: PMC3712321
